Gene lists read by software from the paper's tables and supplementary files (Rummagene). Names were converted to human gene symbols, whatever the organism studied; row order is not kept.

Genes (11): ATP5PF, F10, F11, F12, F2, F3, F5, F7, F8, F9, ID1
Column: mmc1.pdf-0-Subject

Paper: PMC13735249
